Gene lists read by software from the paper's tables and supplementary files (Rummagene). Names were converted to human gene symbols, whatever the organism studied; row order is not kept.

Genes (590): ALX3, ARGFX, ARNT2, ASCL1, ATF2, ATF3, ATF4, ATF6, ATF7, ATOH7, BACH1, BACH2, BARHL1, BARHL2, BARX1, BARX2, BATF, BATF3, BCL6, BCL6B, BHLHA15, BHLHE22, BHLHE23, BHLHE40, BHLHE41, BNC2, BSX, CDX1, CDX2, CDX4, CEBPA, CEBPB, CEBPD, CEBPE, CEBPG, CLOCK, CREB1, CREB3, CREB3L1, CREB3L4, CREM, CTCF, CTCFL, CUX1, CUX2, DBP, DLX1, DLX6, DMRT3, DMRTA1, DMRTA2, DMRTC2, DPRX, DRGX, DUX4, DUXA, E2F1, E2F2, E2F3, E2F4, E2F6, E2F7, E2F8, EBF1, EBF3, EGR1, EGR2, EGR3, EGR4, EHF, ELF1, ELF2, ELF3, ELF4, ELK1, ELK3, ELK4, EMX1, EMX2, EN1, EN2, EOMES, ERF, ESR1, ESR2, ESRRA, ESRRB, ESX1, ETS1, ETS2, ETV1, ETV2, ETV3, ETV4, ETV5, ETV6, ETV7, EVX1, EVX2, FERD3L, FEV, FIGLA, FLI1, FOS, FOSL1, FOSL2, FOXA1, FOXA2, FOXA3, FOXB1, FOXC1, FOXC2, FOXD1, FOXD2, FOXD3, FOXE1, FOXF2, FOXG1, FOXH1, FOXI1, FOXK1, FOXK2, FOXL1, FOXN3, FOXO4, FOXO6, FOXP1, FOXP2, FOXP3, GABPA, GATA1, GATA2, GATA4, GATA5, GATA6, GBX1, GBX2, GCM1, GCM2, GFI1, GLI3, GLIS1, GLIS2, GLIS3, GMEB2, GRHL1, GRHL2, GSC, GSC2, GSX1, GSX2, HAND2, HES1, HES2, HES5, HES6, HES7, HESX1, HEY1, HEY2, HIC2, HIF1A, HINFP, HLF, HMBOX1, HNF1A, HNF1B, HNF4A, HNF4G, HOXA1, HOXA10, HOXA2, HOXA4, HOXA5, HOXA6, HOXA7, HOXA9, HOXB13, HOXB2, HOXB3, HOXB4, HOXB5, HOXB6, HOXB7, HOXB8, HOXB9, HOXC10, HOXC11, HOXC12, HOXC13, HOXC4, HOXC8, HOXC9, HOXD10, HOXD11, HOXD12, HOXD3, HOXD4, HOXD8, HOXD9, HSF1, HSF2, HSF4, IKZF1, INSM1, IRF2, IRF3, IRF4, IRF5, IRF6, IRF7, IRF8, IRF9, ISL2, ISX, JDP2, JUN, JUNB, JUND, KLF1, KLF10, KLF11, KLF12, KLF13, KLF14, KLF15, KLF16, KLF17, KLF2, KLF3, KLF4, KLF5, KLF6, KLF7, KLF9, LBX1, LBX2, LHX2, LHX5, LHX6, LHX9, LIN54, LMX1A, LMX1B, MAF, MAFA, MAFF, MAFK, MAX, MAZ, MEF2A, MEF2B, MEF2C, MEF2D, MEIS1, MEIS2, MEIS3, MEOX1, MEOX2, MGA, MITF, MIXL1, MLX, MLXIPL, MNT, MNX1, MSANTD3, MSC, MSX1, MSX2, MTF1, MXI1, MYB, MYBL1, MYBL2, MYC, MYCN, MYF5, MYF6, MYOD1, MYOG, MZF1, NEUROD1, NEUROG1, NEUROG2, NFATC3, NFATC4, NFE2, NFIA, NFIB, NFIC, NFIL3, NFIX, NFKB1, NFKB2, NFYA, NFYB, NFYC, NHLH1, NHLH2, NKX2-2, NKX2-3, NKX2-4, NKX2-5, NKX2-8, NKX6-1, NKX6-2, NKX6-3, NOTO, NR1D1, NR1D2, NR1I2, NR1I3, NR2C1, NR2C2, NR2F1, NR2F2, NR2F6, NR3C1, NR3C2, NR4A1, NR4A2, NR5A1, NR6A1, NRL, OLIG1, OLIG2, OLIG3, ONECUT1, ONECUT2, ONECUT3, OSR1, OSR2, OTX1, OTX2, OVOL1, OVOL2, PATZ1, PAX1, PAX2, PAX3, PAX4, PAX5, PAX6, PAX9, PBX1, PBX2, PBX3, PDX1, PHOX2A, PHOX2B, PITX1, PITX2, PITX3, PKNOX1, PKNOX2, PLAG1, PLAGL2, POU1F1, POU2F1, POU2F2, POU2F3, POU3F1, POU3F2, POU3F3, POU3F4, POU4F1, POU4F2, POU4F3, POU5F1, POU5F1B, POU6F1, POU6F2, PPARD, PPARG, PRDM1, PRDM9, PROP1, PROX1, PRRX1, PRRX2, RARA, RARB, RARG, RAX, RAX2, RBPJ, REL, RELA, RELB, REST, RFX1, RFX2, RFX3, RFX4, RFX5, RFX7, RHOXF1, RORA, RORB, RORC, RREB1, RUNX2, RUNX3, RXRB, RXRG, SATB1, SCRT1, SCRT2, SHOX, SIX1, SIX2, SMAD2, SMAD3, SMAD5, SNAI1, SNAI2, SNAI3, SOHLH2, SOX10, SOX12, SOX13, SOX14, SOX15, SOX18, SOX2, SOX21, SOX4, SOX8, SOX9, SP1, SP2, SP3, SP4, SP5, SP8, SP9, SPDEF, SPIB, SPIC, SREBF1, SREBF2, SRF, SRY, STAT1, STAT3, TBP, TBR1, TBX1, TBX15, TBX18, TBX19, TBX2, TBX20, TBX21, TBX3, TBX4, TBX5, TBXT, TCF12, TCF21, TCF3, TCF4, TCF7, TCF7L1, TCF7L2, TCFL5, TEAD1, TEAD2, TEAD3, TEAD4, TEF, TFAP2A, TFAP2B, TFAP2C, TFAP2E, TFAP4, TFCP2, TFDP1, TFE3, TFEB, TFEC, TGIF1, TGIF2, TGIF2LX, TGIF2LY, THAP1, THRA, THRB, TLX2, TP53, TP63, TP73, TRPS1, TWIST1, UNCX, USF1, USF2, VAX1, VAX2, VENTX, VEZF1, VSX1, VSX2, XBP1, YY2, ZBED1, ZBED2, ZBTB12, ZBTB14, ZBTB18, ZBTB26, ZBTB32, ZBTB33, ZBTB6, ZBTB7A, ZBTB7B, ZBTB7C, ZEB1, ZFP14, ZFP42, ZFP57, ZIC1, ZIC4, ZIC5, ZIM3, ZKSCAN1, ZKSCAN3, ZKSCAN5, ZNF135, ZNF136, ZNF140, ZNF143, ZNF148, ZNF16, ZNF189, ZNF211, ZNF214, ZNF24, ZNF257, ZNF263, ZNF274, ZNF281, ZNF282, ZNF317, ZNF320, ZNF324, ZNF331, ZNF341, ZNF343, ZNF354A, ZNF354C, ZNF382, ZNF384, ZNF410, ZNF416, ZNF417, ZNF418, ZNF449, ZNF454, ZNF460, ZNF528, ZNF530, ZNF549, ZNF574, ZNF582, ZNF610, ZNF652, ZNF667, ZNF669, ZNF675, ZNF680, ZNF682, ZNF684, ZNF692, ZNF701, ZNF707, ZNF708, ZNF740, ZNF75D, ZNF76, ZNF768, ZNF784, ZNF8, ZNF816, ZNF85, ZNF93, ZSCAN29, ZSCAN31, ZSCAN4
Column: 41597_2025_4376_MOESM5_ESM.xlsx-tableS5-Unnamed_1

Genes (174): ASCL1, ATF7, BACH1, BACH2, BATF, BATF3, BCL6B, BHLHE22, BNC2, CEBPA, CEBPD, CEBPE, CEBPG, CLOCK, CREB1, CREB3L4, CREM, CTCF, CTCFL, DBP, E2F6, EGR1, EGR2, EGR3, EGR4, EHF, ELF1, ELF3, ESR1, ESR2, ESRRA, ESRRB, ETV1, FOS, FOSL1, FOSL2, GABPA, GATA2, GATA5, GATA6, HAND2, HSF1, HSF2, HSF4, IKZF1, INSM1, IRF3, JDP2, JUNB, JUND, KLF1, KLF10, KLF11, KLF12, KLF14, KLF15, KLF16, KLF17, KLF2, KLF3, KLF4, KLF5, KLF6, KLF7, KLF9, MAFF, MAFK, MAZ, MGA, MNT, MSANTD3, MYOG, NEUROD1, NEUROG2, NFATC3, NFATC4, NFE2, NFIB, NHLH2, NKX2-2, NKX2-8, NR1I2, NR2F1, NR2F2, NR3C1, NR3C2, NR4A1, NR4A2, NR5A1, OSR2, PATZ1, PBX3, PKNOX1, POU2F3, POU3F1, POU4F1, POU4F3, POU5F1, POU6F1, PPARG, PRDM1, PRDM9, RARB, RFX1, RFX2, RFX3, RFX4, RFX5, RFX7, RREB1, SIX2, SNAI1, SP1, SP2, SP3, SP4, SP5, SP8, SP9, SPIB, SPIC, SREBF2, STAT1, STAT3, TBX1, TBX15, TBX18, TBX2, TBX21, TBX3, TBX4, TBX5, TCF12, TCF3, TCF4, TEAD2, TEAD4, TFDP1, THAP1, THRA, TWIST1, USF1, VEZF1, ZBTB12, ZEB1, ZFP14, ZKSCAN5, ZNF135, ZNF143, ZNF148, ZNF16, ZNF189, ZNF24, ZNF257, ZNF263, ZNF274, ZNF281, ZNF320, ZNF331, ZNF416, ZNF418, ZNF460, ZNF530, ZNF675, ZNF680, ZNF684, ZNF701, ZNF707, ZNF740, ZNF75D, ZNF768, ZNF85, ZNF93, ZSCAN4
Column: 41597_2025_4376_MOESM7_ESM.xlsx-tableS7-Unnamed_1

Paper: PMC11718312
